Paper: PMC11927636
Source: Rummagene, which extracts columns of genes from supplementary tables. Genes are given as human symbols even where the study used another organism, and not in the table's order.

Column: sciadv.ads9182_sm.pdf-2-CHOP; sciadv.ads9182_sm.pdf-2-CHOP_1
Genes (13): EIF2AK3, NGFR, KMT2A, PHGDH, DDIT3, ATF3, FOXD3, EZH2, NGF, AGR2, PARM1, NTRK2, ATF4

Column: sciadv.ads9182_sm.pdf-3-10_NGF; sciadv.ads9182_sm.pdf-3-NGF
Genes (13): PHGDH, ATF4, AGR2, EIF2AK3, DDIT3, NGFR, NGF, NTRK1, FOXD3, ATF3, NTRK2, EZH2, PARM1
